Paper: PMC11156867 (part 2 of 5)
Gene lists read by software from the paper's tables and supplementary files (Rummagene). Names were converted to human gene symbols, whatever the organism studied; row order is not kept.

Column: 41467_2024_48491_MOESM6_ESM.xlsx-Figure_S4d-Unnamed_1
Genes (832): MSRB1, NAAA, PPFIBP2, TRIQK, PIK3CA, BORCS5, SATB1, TMEM218, LRRFIP2, SNED1, PLEKHO1, ZC3H14, MBD4, SLC48A1, CMPK1, GNS, RBM3, CCDC160, VBP1, CALML4, USP46, DEPDC5, MRPS7, LAMA2, CDKL2, TMF1, EDARADD, CITED2, HCN1, IRAK1BP1, UBE2W, ABHD16A, TMEM138, EPS8, DNM1L, DNAJB11, DAAM1, DAP3, TOP2B, KLF2, ZBTB7A, H2AC25, MYO3A, PHYH, ACTR3, KCNH8, SERPINE3, CDKL4, DNAJC15, PPFIA4, GABARAPL1, ADGRB2, UBE2J2, MICOS10, ADIPOR1, BPHL, SLF1, ATOSA, HINT2, ATP5MC3, ISOC1, AKAP6, NDEL1, UBALD2, ARL6IP1, ING3, HDAC3, TCEAL5, DHX32, RAMAC, QPCTL, CYRIB, GSN, PELI3, GDE1, SULT4A1, COQ9, ENDOG, ABHD8, ART3, DUSP8, PACSIN1, SCYL2, CDC123, RPGRIP1L, TMTC4, SPATA7, KCNH2, FMN1, EIF1AD, SNX16, WDPCP, CRYM, WWC2, SIX1, ACBD7, ZBTB38, BRD7, GAL3ST1, ART1, FGF10, MAST4, DMKN, SACM1L, CARD19, B2M, DYNLL2, PSMD6, BPNT1, MFNG, MBD2, PID1, PPIP5K2, NCALD, MRPS6, PEAK1, RBBP6, KCNH7, NDUFA11, ABHD14B, CIAPIN1, CERS5, DGKG, LRP11, TTC21A, SGPP1, PNPO, CYP7B1, TM2D1, CSF2RA, TCP11, YEATS4, ADCY1, KHDRBS3, ARL6, BCL7B, PARP6, MYO16, CFL2, CAMTA1, WBP1, CHD1, APOO, MDH1, EPHA4, DYRK3, CCDC141, TRAPPC6B, PSAT1, PTDSS2, KLHL7, HMGXB3, TFCP2, RER1, BEX4, DUSP14, ENSA, RPH3AL, RNF146, NDUFB4, ARPC1A, MOGAT1, TMX1, PPP1R11, POFUT2, TMEM107, PMVK, EPRS1, MYLK4, ST3GAL5, THNSL1, GKAP1, POLR2B, DPYSL2, FAM149A, ARAP2, FAM216A, FBXO36, IARS1, ARHGAP39, SKP1, KIFBP, DRAM2, TRIOBP, CNEP1R1, SCLT1, ATP1B1, CHST5, MYL6, CDPF1, DGCR6, OSTF1, SRPK1, RAB36, VPS4B, SSX2IP, LMBRD1, PURB, CAMLG, GDAP1, INPP1, NCBP1, CCDC107, TXNDC15, ADCK5, USP43, DYNC2I2, TSPYL4, THSD7B, POLB, CAPN10, ATOH1, NKIRAS1, SERP1, RPS4X, PRR7, TMEM60, HIP1, CALB2, NT5M, PCDH7, TRUB1, HSPA4, FNBP4, ENO1, SMURF2, RAPH1, BLTP3B, LCE6A, HDAC2, NDUFS6, EIF4E, H3-3A, SMARCA5, DLD, TRAPPC2, CFAP65, CCDC50, EFCAB6, PNPLA3, PDE4B, MKRN2, PHACTR4, NTRK2, CYP51A1, AFDN, ANXA5, BBS5, GTF2E2, ACBD6, FAM216B, SRP19, PPP1R14D, TMCO6, SIAH2, UBE2G2, SUSD6, CUTA, RRP1, PTGIS, RELT, NME1, CYTH2, NEK7, CDK14, ANK1, FAM13C, PTH1R, SUDS3, ATXN7L3B, EIF3F, TEX15, ENY2, GTPBP1, SHISA5, SLAIN2, RBM5, CACNB2, FBXO16, MEIG1, KLHDC2, SHROOM2, PEX13, GLRX2, AARS1, HINT1, LGALS4, ACTL6B, HNRNPF, H2AJ, ZNHIT1, SNCAIP, SSBP3, CCDC93, PLPPR4, BACE1, NOS3, IFT172, STING1, UBE2B, TSN, C1QTNF12, TM9SF2, MAGI2, MDH2, RPRD1B, SLC17A8, PRRT3, NUDCD3, SMYD3, PRADC1, ABHD17B, CEP43, KIF2A, NDUFV3, MSL3B, MCUB, SLC25A3, PPP1R14A, LRRC74B, ZCCHC2, TTC8, PRMT3, IRF7, DNAAF2, ADCY8, CHURC1, PIP4K2A, PTPN22, PLEKHM3, MFF, TRPC1, POLR1D, TMEM41A, CRELD2, MACROD2, KCTD20, ZFAND5, YWHAB, ABCA2, ACTR10, STOX1, ATF6, PMEPA1, TSPAN13, CIBAR1, INPP5F, JMY, FARSA, RLF, NR2F1, INO80B, HMGB1, SELENOW, VCP, GAS7, TMEM17, ZNF276, TMEM229A, RBM17, NDUFAB1, ASAH1, PLEKHA5, OTUD3, LMOD1, AP3B1, STK40, ODF2, HS6ST1, CABP7, ARL13B, HS3ST6, GALNT13, ME2, UBE2R2, STAT3, KIF1B, CFAP206, FGF12, TNRC6B, PIAS2, WBP11, WASL, RBFOX3, BARHL1, ADAMTS19, SLC71A1, KCNV1, FAM161B, ZFAND6, DLAT, RAD23A, PHF20, RAPGEFL1, POLR1C, SESTD1, LARS1, KCNC3, RDH10, VCF1, TSEN34, CACNA2D1, ADGRG6, RAB13, PHTF1, PLEKHH2, NEGR1, NHLH1, ANO4, ZCCHC3, SHCBP1L, EPM2AIP1, MTPN, MRPL32, BTNL2, RPRM, DEPDC7, ERCC6, DERA, AFAP1, CFDP1, GTF2F2, SYS1, FHOD3, HIPK1, FCHO1, UBXN2A, COPG2, MED31, CEBPG, ECHDC1, CARS1, ID4, LDHB, DUSP18, EXOC7, NRXN2, NDUFS1, SEC61A2, AIG1, IQSEC1, ORMDL3, CEP104, PPM1H, CARF, ARL6IP5, KRT7, BOLA1, NDFIP2, CEP95, EIF2S2, EEA1, GADD45GIP1, BBS1, EEF2, ATF5, BTG1, CCT8, CARTPT, TANGO6, SIRT2, PCBP3, MECR, CEP290, RWDD3, PPP2R2C, IFT74, CARD10, PUF60, CCDC88A, RAB18, PHF5A, DYTN, DRC3, CYB561, EIF1, SLC75A1, MTF1, IFT54, PDE10A, TXNRD1, DHCR24, UQCC2, MGST3, SPRYD3, PPIL4, CCDC83, PRKRA, H2AZ1, UAP1, FSTL4, CCDC74A, KIF1A, STAC, BOK, CHD5, VWA3B, UBQLN4, EPHX1, MID1IP1, MTMR3, GCK, MAP3K20, SNRPB, TLL1, CEP85, RWDD2A, PNPLA8, TOMM34, RPP25L, ARFGEF3, MAP1B, PTPN11, UBQLN1, FBXO9, SPATS2, BTBD9, ANK3, DCTN3, URI1, EIF4ENIF1, SEC23B, ABCC4, TBC1D7, PPP1R3F, SYBU, UBE2U, CHCHD6, OSTC, MBNL1, NGRN, TRIB2, SF3A3, AKIRIN1, DDX6, GLRX5, IFT20, PPM1A, CNIH1, CHCHD2, EFCAB12, SEC11C, PANX1, C1D, TNRC6C, B9D2, FAM76A, KCTD5, RUNX1T1, NUP35, LMO4, TGS1, MEAF6, GUK1, ELOVL6, MYOT, FKBPL, TPRKB, DUSP10, DLG2, CCDC138, USP19, BBS4, PIGN, YTHDF1, HOOK1, GOLGA1, LGMN, SDCBP, KLF3, SDHB, PAFAH1B1, CCDC60, TMEM165, COPS3, B4GALT5, CYC1, TMEM65, NUDT14, KHDRBS2, CEP19, MAN1A2, GALNT1, UACA, SMDT1, APIP, SPINT1, TMEM63B, LRRN1, SMARCD1, RHEB, DNAJB2, NDUFA8, HMG20A, GLCE, SENP6, UBXN4, HS3ST5, FAIM2, RNF24, PDGFRA, POR, OLFML1, PFKFB4, CARD6, ATP11A, TMEM200A, NR6A1, ATF4, IQCK, DDX24, DOHH, PXDC1, PPP1R7, KCNB1, SLC38A1, KLHDC1, SRRM4, TOMT, LZTR1, SAXO2, CDKL3, STARD3NL, NINJ1, MGAT5B, LNX2, SFXN1, FAM3C, LURAP1L, GAS2L2, ABHD14A, STN1, FBXO32, SCO2, PVALB, FUT8, GFOD2, SLC17A5, SPICE1, NDUFAF3, SNX3, BORCS7, BEND6, DENND4C, ZC2HC1C, LOXHD1, TMEM238, ACTR3B, HTATIP2, RIMS2, MRPS12, RALA, AKIRIN2, PDHX, ARMC1, RAB28, NDUFB8, EBPL, IK, XPNPEP1, LTBP1, RDH12, CENPV, NKAP, ZFAND1, RBM18, CDC23, TLCD3B, TRIAP1, PIN1, RTL5, CREB5, CERK, PLCH1, PDZRN3, USP24, RBM39, ICA1, PRKAB1, PAPOLA, CDK15, MTHFD2, BTBD1, CEP44, CHN2, FANCA, ZC2HC1A, SPG11, PTPRU, SH3PXD2A, CATSPER2, PCNX4, SIGMAR1, MYO15B, HACD1, NUB1, UVRAG, BDP1, OSBPL9, ZMAT3, FRAT2, GUCY2D, AACS, KCNJ2, CREG1, MANSC4, ZFP91, SPAG9, ROCK2, LCORL, AARS2, CHCHD4, ATE1, MAPRE2, ODAD3, PDPK1, DOCK10, KLF7, GCNT1, PDLIM7, SDHAF4, GPR156, NSG2, ZCCHC12, BTF3L4, MTFR1L, USP20, ULK2, ZSWIM6, NT5DC3, KCNA4, BAD, POLE, GRP, TBCC, ANO3, HAGHL, SORCS1, AKAP14, BLZF1, EID2, AGFG2, CMTM7, HNRNPL, COPS2, ANKRD54, PAWR, LMAN1, TMEM216, RAB14, TXNDC9, CLSTN3, DCLK3, MCOLN3, PLCXD2, DONSON, GABARAPL2, CHKA, PCSK9, KCNIP3, GRAMD1C, GART, TIMM9, SMIM12, TANC1, SERINC3, DIXDC1, UQCRH, SF3B2, POLR2I, SETD7, TSC22D3, SCN3B, IP6K2, PCDH11X, B3GALNT1, NFIC, DDO, POLR2J, MOB4, SERF1A, SLC39A14, KCTD15, RNF11, FYRD1, PPP1R2, CYB5R2, DALRD3, DDX46, TMEM150C, TOX, CLINT1, IRAK2, NSG1, DDX5, AGAP1, RASGEF1B, PTPA, RAB39B, STAMBP, OCIAD2, GGA1, COX7A2, PARD6A, CDC42EP2, GCLC, ATP2B1, TRIM45, POLR2G, ELOF1, CAMK2N2, MN1, BTC, CSMD1, SUCLG1, CFAP251, XPA, PCBD2, SIRPA, MTERF4, TCEAL1, COX5A, LRRC43, TTLL3, YWHAQ, GDPD1, POLR3GL, RGS4, DENND5B, CRLF1, TOMM20, RSBN1

Column: 41467_2024_48491_MOESM6_ESM.xlsx-Figure_S4d-Unnamed_4
Genes (796): PTRHD1, COXFA4, IDH2, NPTX2, STK32C, ALKBH5, CRIP2, ECRG4, CALCB, MORN3, MT-CO2, ATP2C2, PHLDB3, FBXW11, MSANTD1, PRMT6, RBM23, DMXL2, SLC36A4, GALNTL6, NHSL1, CD82, DAW1, NPHP1, FLVCR1, UPF2, GNG10, PTPRQ, CRIP3, LIN7B, WWOX, IFT43, ERO1B, QDPR, SH3BGR, PPM1J, SLC60A2, DDHD1, PEG10, GON7, LYSMD2, AP3D1, GUCY1A2, MT-CYB, TASP1, TBC1D19, OLFM1, NBEA, DEFB124, COMMD9, CLTB, LRRC49, XIRP2, ATP6V1C2, COX8A, DDX10, RAB6B, TESC, TNPO3, OGDHL, DOCK4, STK32A, CFAP126, MAPK3, PRR15L, DRC8, ZBTB35, GAMT, TM7SF3, KLHL32, SLC10A7, CCDC157, C7orf57, IDH1, MYO3B, IFT57, B4GAT1, PDLIM3, MDGA1, TMEM234, WDR49, ZNF451, RANBP2, ZNF385B, ORAI2, NEB, TARDBP, NARF, SUMO3, CALCOCO2, NDUFA10, DIP2A, B3GALT9, SV2A, MTUS2, ESPNL, SESN1, SEMA6C, CFAP276, MPP7, CFAP47, LRWD1, ZMIZ2, DNPH1, TFDP2, PRKG2, GDI1, EFHC1, CCPG1, PNMA8C, CRY2, PIERCE2, SNRNP27, STRIP2, NAA38, DYNLT4, COXFA4L2, EREG, SCD5, RFC2, CACNB4, CATIP, TCTN2, RNF157, ZNF385A, PDK3, SLC12A7, RPL37A, IFT88, TTLL7, DCTN2, SULT1C4, ARMC8, RIIAD1, ATP8A1, ENTREP3, ZC3H6, NDUFB1, TP53BP1, SPAG17, RBM19, USF2, MLXIPL, SDSL, GNB1, FKBP4, CD1D, RPL4, PHACTR2, DRC10, HSPA8, PPP1CB, DLL1, SCAMP5, IFT27, ADGRV1, DCUN1D4, KCTD10, CRHBP, ANO10, C16orf46, COQ6, PIGZ, RAB15, WDR25, SPTAN1, PSIP1, SPATA17, NRXN1, MICALL2, B9D1, PI4KA, TTC38, UQCR11, ROPN1L, SKOR1, ZNF441, IRX2, BIRC2, DUSP15, FAM227A, CAMK2G, ENPP4, EFCAB14, TAF9, SCCPDH, PARVB, DHX36, JHY, CASD1, SYT4, CFAP68, ERP29, TMEM232, LMBRD2, RABL6, STAC3, C20orf96, NDUFA5, UCHL3, LIMS1, KCNMA1, DGKD, ATOX1, WRAP53, MAD2L1, DZIP3, OGA, FLYWCH2, KIF5B, RSPH3, MADD, SHC1, HTRA1, PITPNM1, MED16, ATF7IP2, HSPH1, SNAPC1, SHISA3, CUL4B, NEDD1, CIB1, CDH8, MINAR2, POLD3, HTATSF1, CARS2, RFXANK, VPS13D, ODAD1, BTBD6, LRRN3, COPZ1, GPLD1, POLR3A, MLF2, CCDC191, NUDT16L1, ULK3, CNTRL, AGBL4, ETV7, CFAP144, CEP15, WDTC1, SYT1, ARF3, THOC7, STRC, LRTOMT, PLD3, UBXN11, ZER1, RALGAPA1, PPM1K, MT-ND3, SLC24A3, CTNNBL1, TMOD2, SSR4, STAU2, FRRS1L, PKD1, ZDHHC21, ACOT8, KCTD17, MVD, RPL3, CA7, MCEE, UQCRQ, CCDC181, SLC25A27, C11orf52, UBXN6, PBRM1, GRIK5, VPS26B, TERF2IP, DRC3, ENC1, CHGA, SEMA6B, MAPK12, DCBLD1, RUVBL1, ZSCAN18, PCMTD2, COMMD3, RALGPS2, ABCA5, EFHC2, SAMD15, YBX1, BEX1, IMPA1, ESPN, AP1G1, GLYR1, CDH18, RSPH9, CLIC5, ANKRD66, NDUFS2, GABRB3, RARB, UBB, TBK1, GOPC, BLCAP, PCDH9, RFX3, BMPR1B, CARHSP1, CALM2, TMEM134, TOP2A, PNMA1, MFHAS1, RIMBP2, ATP5ME, MLLT1, UBE3B, CYP2S1, ABCA10, NPDC1, GSKIP, RABL2B, SPATA33, ORAI1, PNO1, RBFOX2, CCDC33, DNAI2, AASDH, TTC29, DZANK1, NDUFA3, THEMIS2, DCLRE1C, HLA-E, PRR29, FUT4, TSNAXIP1, MT-ND1, HMGB2, VASH2, MSC, ANKRD26, BDNF, CLPTM1, RDH14, MED25, CMSS1, MT-ND4, NDUFV1, NEK11, PJVK, MPC1, AGTPBP1, TACC2, CBL, DYNC2H1, SMPDL3A, PACC1, MPHOSPH9, GLS, RPGR, RNF19A, HNRNPA3, AHSA1, CPSF2, PEX5L, GPAT3, CDIP1, AP3M2, UPK3A, CCDC170, WDR54, TNC, DENND6B, H4C3, MSRB3, SPMIP6, SMAP2, FBXL17, RNPS1, MT-ND2, TMEM33, PEBP1, DGCR6L, C15orf61, CCNI, ATP6V1F, DYRK1B, LRP1B, GALNT18, NFATC1, EIF4E3, AMPH, DNAJA4, CDKN2D, MORC1, CFAP298, MT3, RAB26, SNTG1, PCDH20, AFTPH, ERICH3, CCDC136, DCHS2, NEK5, MT-CO3, ACACB, SMIM5, LAMTOR1, HSBP1, PGA5, RC3H2, MAP2, BAIAP2L2, COX6A1, MT-ATP6, IFT140, UBE2E2, TM2D3, DCAF6, PKIA, NDRG3, FBXO15, MT-ND5, ANKRD42, CFAP65, SOD1, RAB2A, LPAR3, TRIT1, KCNA5, FAM81A, GSDME, NDUFC2, SRCIN1, RRN3, USP48, KLF12, KLHL12, KBTBD11, MACROH2A1, AAK1, FAM107B, MPDZ, APLP1, H1-0, SFXN3, UQCC1, ILKAP, OR7C1, LRP2BP, DNAJB9, RPS18, PRUNE2, HLA-DRA, MBOAT2, NCS1, SLC4A7, MMP24OS, SLC67A2, DNAJB13, FASN, TRPM8, CTXND2, COX6C, METRN, ARMC3, ABCA9, SDC3, CFAP95, HSH2D, GRIA2, HENMT1, EID2B, NPY, CFAP107, PLSCR5, HIPK3, KCNQ1, P4HTM, MDH1B, AKNAD1, LONRF2, DNER, KIF9, MBIP, PCLO, RIBC1, REX1BD, AK7, TTC39B, ENTREP1, EIF1AX, AP2M1, FAM241A, COX14, PAFAH1B3, DNAH7, DLG1, REV3L, TATDN3, TBC1D14, IFTAP, MYO15A, PPP1R37, IER3IP1, DENND3, TARBP1, GAA, CIMIP1, CYLD, CRACDL, TANC2, KLHDC3, NDN, ELOVL4, BCO2, ATP5F1B, ACTR6, DYNLT2B, C2CD4B, AP2A1, CFAP57, SLC39A8, LRCH3, CIRBP, MAP2K5, TST, LRTM2, SRD5A1, HDLBP, FAAH2, C11orf87, MORN2, DDX1, ACAT2, BCAS3, CCDC110, SECISBP2, CCP110, TMEM182, KIAA2013, EFHD2, LIAT1, ABCA3, CIB3, ABTB1, ZSCAN30, NIN, PCBD1, WNT16, C5AR1, PREPL, PIWIL4, GCC2, FRAS1, NDFIP1, ATP6V0B, SKOR2, MT-ND4L, LMLN, BCAP31, HSPA1A, ALG10B, TCTN1, ANKRD9, CFAP96, GPATCH2, CACHD1, DDX52, DNAI1, PCBP4, PCCA, CRABP1, PSD, PSMF1, PPP1R3C, ARL5A, CFAP299, CALB1, VDAC3, TUBGCP4, SYT13, PIERCE1, DOC2A, SH2D4B, FRMD4B, EMC1, ANKMY1, CAPS2, C14orf132, LRRC53, C5orf24, CAMK1D, EIPR1, CACYBP, CLASP1, ZNF318, CALM3, SLC9A6, PDLIM1, VSTM2L, PSD3, RGS22, CKMT1B, HIP1R, TXLNB, LGALS3BP, USP33, ADPRHL1, TRAPPC12, UNC79, CFAP157, SLC38A8, CIMIP5, FBXW9, SUGP2, RABL2A, MAPK8IP1, COPE, STPG1, DNAAF1, AKAP1, NRN1, FHAD1, ADGB, UHMK1, SCML1, EXOC6, PPID, PSMG3, GPX2, TMX4, SMC6, DAGLA, ZNF487, CALM1, GLTP, SYP, ANKFN1, WHRN, PHTF2, NME7, AP2B1, CIMIP2C, NYAP2, NOVA1, RTN4RL2, MPST, CNTNAP2, C2orf80, FAM184A, HOMER2, SNAP91, FLYWCH1, DCDC1, NDUFA2, MAPK8IP2, SCGB2A1, PSMD5, EIF3G, EIF1B, ERC2, SEZ6L2, CFAP263, TEX26, ABHD12B, CFAP221, ARHGAP24, CFAP100, HSPG2, RPAP2, HSP90AA1, XPO1, LYPLA2, STN1, PTRH1, KLHL8, RANGAP1, FBLIM1, RASSF3, ATXN10, ABRAXAS1, GAREM1, MRPL57, C1orf232, AKAP8L, ATRNL1, SLC25A22, EXOSC6, FGF13, SLC25A37, LRRC9, CHST10, REPIN1, DNALI1, POLR2L, HEBP2, PPP2R1B, HLA-DQB1, DNAAF4, KIF21A, CXXC4, RNF128, ATP6V1H, COPS6, CFAP90, HERC2, MT-CO1, SLC25A29, GPSM3, REEP1, SLC16A1, FAM229B, KSR2, C11orf97, FADS2, DYRK2, LRRC71, NLRP1, FAM171B, DNAJC1, INO80, SIRAL2, WDR27, TYMP, MINDY4B, REC8, H1-2, ARL2BP, KLHL4, CISD2, USP22, MT-ATP8, MED24, PDXDC1, ZNF474, AQP11, TCEAL4, GCNT2, ATG9B, RSAD1, NELL1, ABCA6, PARG, AK1, PCDH15, TTC14, IDI2, YIF1A, NME3, TMEM141, SAMD14, SGCE, HES6, SYN3, RNF149, CHLSN, N4BP2L2, RMND5A, PKIB, PPP1R1C, WDR19, WDR5, SCN1B, CFAP73, CDC14A, TMEM184A, PASK, COQ4, MB, CTXN1, ATP5IF1, MLLT3, SNCG, SPAG6, DTD1, DXO, CARNMT1, CABP1, PODXL2, BBS7, C6orf120, TAFA3, NAP1L5, RABEP1, AGT

Column: 41467_2024_48491_MOESM6_ESM.xlsx-Figure_S4d-Unnamed_7
Genes (405): MPHOSPH6, KNCN, CFAP36, TMEM59L, CLCN3, NME5, EIF4A2, CCT3, DENND4A, CFAP74, CHRNA10, DNAJC5B, ATP6V1A, CIB2, AP3B2, DNAH6, STMN3, MYO6, CCT7, DNAJB6, TMEM183A, EPS8L2, UBASH3B, SHTN1, TECR, AHI1, SLC25A33, CTBP2, CACFD1, LRRC34, DYNC2I1, ICA1L, CDC25B, ULK4, DNAL4, HPCAL1, RIBC2, PLA2G12A, NRIP1, DYNC1LI1, CHRNA9, CHGB, LYST, OSBPL6, CAMK2N1, TEKT4, SPINT2, SLK, HSPA4L, ANXA4, OSBPL1A, SPEF2, GHITM, TIPE1, POPDC3, SQLE, CFAP53, TMEM120B, RBM24, CDK5RAP2, NAT14, CABP2, CEP85L, DNAI4, TPM1, SOX2, DNAH9, NIPAL3, MREG, ATP6V0A1, MAPT, SPA17, DNAL1, DLK2, CSPP1, PGM2L1, CLTC, DNAJC12, CFAP70, CFAP52, RNF182, H1-10, CCDC68, LMO7, RAB3IP, MRFAP1, NDUFB2, SYT14, MORN5, FOXJ1, ZFYVE16, TSPAN2, UBAC1, LBR, SIX4, ETNK1, ACOT7, RSPO3, SARAF, PAK3, FDPS, FGFR1OP2, ZMYND10, DZIP1L, ATP6V1G1, CFAP210, ARFGEF1, TWF2, GLMN, PTGES3, LRRIQ1, SLC8A2, DRC7, FANK1, CCDC28B, CDC42BPA, CDK2AP2, CLRN1, HMGCR, DRC1, H3-3B, CYB561D2, RAVER2, SEMA6D, DYNLL1, TRIM36, BBOF1, SERINC1, UQCRFS1, OSBP, CLXN, PCP4, LRRC73, HMGCS1, BRIP1, DNAI3, COPRS, SAMM50, CHAC1, ACSL4, RPP38, SPSB4, RASD2, MAP3K5, KCNAB2, NRXN3, CPE, DYNLT5, TRNP1, SPOCK3, CFAP20, WDR12, STRBP, CIMAP1B, EVL, NEFL, CCDC146, CXCL14, RALYL, USH2A, SRI, FEZ1, MAP9, KIF3A, CFAP43, PPP1R42, FAM174A, AP3S1, CACNA1D, POU4F3, NUDC, RGS12, MKRN2OS, NSDHL, PLS1, PCM1, TMC2, CCER2, SCAMP1, ANP32E, MOK, DYDC2, GRXCR1, LRP8, ASNS, OSCP1, CLTA, PLIN5, PHF20L1, LHFPL5, SPOCK2, YPEL3, HSP90AB1, CFAP45, TTC5, CCDC30, ARHGAP18, TBL1XR1, SCOC, ENKUR, DNAI7, PTPN3, SPAG8, S100A13, S100A1, SEMA3E, NPTN, NSF, KCP, APBA1, AK9, TMIE, LRRC23, RSPH1, DCTN1, RFX2, PIH1D2, EFCAB10, SYNRG, BEX2, CIMIP4, WASF1, DRC9, MTMR11, G3BP2, IFT22, HACD3, ANKRD24, PLPPR5, HS3ST3A1, SYNE4, DNAAF3, MLF1, LMO1, PDE6D, IFT38, KIFAP3, SRRM3, NUP153, ATP6AP2, CCDC39, IDI1, LHX3, INSC, LRRC10B, ARMC2, NBAS, PITPNA, SAMD11, PPIL6, LRBA, KIF5A, KATNAL2, RAB3A, FAM81B, CHORDC1, ELMOD1, CASZ1, MSMO1, UBN2, EPN3, MVK, CCDC40, CFAP184, GFI1, EFHB, CFAP54, GPSM2, STOM, CCDC81, PAX2, RAB11A, MYCBP, LGALS8, SH3GLB2, MAK, NEK10, UBA1, TMPRSS3, FDFT1, MNS1, TEKT1, LRRC46, LZTFL1, ZBBX, PPA1, SMPX, TEX9, HAGH, SMIM18, TMEM67, ZNHIT2, MRPS21, DNAH11, TEKT2, CFAP46, AKAP9, CFAP91, PPP1R27, CFAP69, PKIG, CPEB3, NECAP1, OTOF, CAPSL, DCDC2B, HYDIN, IFT122, CD164L2, SPEF1, GPR4, HOPX, JAG2, DST, PCSK5, CAP2, CCDC13, NFASC, INTU, DNAAF11, LRRC27, DTNA, IQUB, FSCN2, CCT4, CETN2, SPAG1, OSBPL3, TBX2, DCLRE1A, ATP8A2, NHERF2, ODAD4, CHRNA1, DPCD, SPRYD7, SAXO4, GRXCR2, DRC2, ATP6V1B2, PRKAR1A, REM1, FAM131A, RSPH4A, CTNND2, IDH3A, IFT81, PRKCZ, VWA3A, SNAP25, KCNH6, CCT5, ACSL3, SPAG16, TMCC2, ELFN1, RHPN1, CLCN4, STARD10, MAP1LC3A, CYB5R1, UBE2M, HTT, ARF5, CFAP119, CFAP44, TMEM255B, CIMAP3, FSD1L, UNC80, NEFM, PTBP1, PGAM1, DYNC2LI1, MOB3B, SUGT1, CEP126, ERICH5, MYO7A, ODAD2, SGIP1, NAP1L3, MRPL14, SCG5, RUNDC3A, DNAH5, MAPK15, CCT2, CFAP77, CHIC2, TJAP1, TUBB4B, EVI5, TRIM62, NHLRC2, DYNLRB2, CAMK2B, SCG3, FSIP1, ECH1, GIPC3, MAPK10, PACRG, TUBA1A, CYS1

Column: 41467_2024_48491_MOESM6_ESM.xlsx-Figure_S6a-Comparative_analysis_of_OD_and_VS_cell_types_Type_I_HC_related_to_Supplementary_Figure_6
Genes (1379): DNAJB6, COMT, SLC39A3, TMEM65, PLIN2, STN1, NOVA1, FXR1, CRYAB, DNM1, PARK7, RPL17, HMGB2, ARFGAP2, CMPK1, SUZ12, SELENOS, IFT88, PHTF2, MFF, NAA20, PSMC5, ARL2BP, GSTP1, UBXN1, RIIAD1, HOMER2, ZFP36, DEAF1, TUSC3, RAD23A, BRD2, RABAC1, NDUFB4, MPHOSPH8, SCG5, DLL1, MYO3B, SMARCB1, PSPC1, SMARCE1, DYNC1LI2, PDE6D, DNAJB9, ZMIZ2, DNAJB4, YTHDF2, HNRNPA1, TRMT10C, OCM, S100A1, HSPE1, TTC5, PGP, SNRNP70, FAM76A, RPS29, CYB5A, COX11, STMN3, PCM1, AP3M2, HSBP1L1, TEKT4, LAPTM4A, HPCAL1, CENPX, SURF1, UCHL3, MAN1A2, RALYL, TSPAN13, ATXN7L3B, TLK1, CLRN1, CCT2, RAB5C, ZNF625, PVALB, MRPL16, PDE11A, CCNI, NEFL, BEX5, USP15, CTNNBL1, RPL34, AIG1, TMEM219, VCF2, ANKRD37, NKAIN1, PCBP1, ISCA1, ULK3, TMX4, MT-CO2, TSR2, SF1, SH3BGRL3, STRAP, TTC1, MYO7A, TPT1, SH3BGR, C18orf32, MRPL57, CNOT7, TXN, PDIA3, CFAP126, LEPROT, COPS7A, ELP6, FDPS, TMEM183A, NDUFB5, STK16, ECHS1, PITPNB, NAALADL2, SESTD1, MYO15A, SHROOM3, UBXN4, FHIT, ABCA4, APOO, MMP24OS, HOPX, CYB561, DYNLT4, TCEAL9, SNX2, BORCS7, PFDN1, MYL6, CCDC136, ROMO1, KIF2A, VSIG10L2, METRN, RGS22, TLE5, CD14, LPGAT1, MEA1, MANF, SURF2, RTCB, MOK, CTXN1, NDFIP1, LRTOMT, CYB561D2, C11orf87, TMEM230, DPYSL2, ZBTB7A, SHROOM1, HRAS, RPS3A, LMO7, JTB, SMIM10L1, CSDE1, TRIR, ERP29, NDUFV2, ZSWIM7, SPOP, PKM, RPL26, PAIP2, WHRN, IFT25, ALKBH3, PNN, LYPLA2, ANKFN1, CLU, CFAP299, PCLO, ATRAID, IGSF10, TRDMT1, LDHB, HDDC2, SRSF3, CYSTM1, DNAH5, ACBD5, SPATA33, HSP90AA1, VPS36, CAMLG, HLA-A, BNIP3L, PSMF1, RPL7A, CIB2, NLRP1, CHCHD5, CAMK2N1, ATP2B2, PPDPF, ESD, RPS20, ZFX, GRAMD1C, TIMM10, NDUFA8, B3GALT9, CHLSN, PPIP5K2, C9orf78, DGCR6L, TMEM115, HSPA6, TWF2, FOS, CEP290, PYURF, SH3GLB2, PKIG, UQCR10, ZNF83, NFIA, SLC25A26, SNRPD1, ACP1, DEGS1, RSPO3, RBBP6, CYS1, C22orf39, TP53INP1, NDUFS4, C1QBP, TASP1, COX16, PDAP1, SPCS1, SULT1A1, ABHD16A, ERLEC1, DNAJC21, EFCAB10, CYB5D2, TMEM14C, PTGR1, RPL41, HAT1, LYSMD2, WBP1, CD59, PSMD4, AGPAT3, MYL6B, PIGF, UBE2F, CKLF, TMEM238, TMEM215, RIDA, NDUFB6, FBXL5, MMAB, BCL7B, CFAP96, TRMO, COX4I1, RDH12, TERF2IP, HSP90B1, SPAG9, CALM2, SUDS3, TJAP1, ZNF24, ATF6B, MT-ND1, AFDN, SMPDL3A, PEX5L, HSPD1, OCM2, IDI2, ADPRHL1, ATP5PF, SIVA1, ELAPOR1, SAXO4, GLTP, SPATA17, NDUFS2, EMC1, PLEKHA2, FXYD6, NFE2L2, RELT, GOLGA8B, UQCRQ, RPS17, PSMA7, LGALSL, DAW1, ZDHHC2, CD79A, DNAAF10, EZR, SKP1, ACSS3, PNRC1, ATP5F1C, MPC1, PRXL2A, EVL, B9D1, PON2, ATP5MC3, MPHOSPH10, C17orf75, TMEM203, TMEM14B, NEDD1, MYL12B, PSAP, CCDC81, PPIL6, C1orf232, EI24, HINT2, CHGA, TLCD4, BUD31, PPP1R16A, P2RX2, CAT, UNC50, EEF1AKMT2, UQCRH, AKT2, TMC2, PEAK1, MTHFD2L, ANKRD66, ZBED11, PTTG1, ID3, NDUFA3, PHF1, ANAPC11, TBCB, GET1, DUT, SH3GLB1, SNAPC5, IK, CCNL1, MRPL20, ATP6V0D1, TSN, HSPA4L, H2AC20, UQCRFS1, RTRAF, CCSER2, PTRHD1, SDC4, GLT8D1, TMEM165, HSPA5, RGS12, GATD3, UBE2B, TMEM9, PABPC1, RAP1A, TPR, ERICH5, SLC10A7, NENF, DCAF6, SYT1, BBOF1, RPS10, MAGI2, EEPD1, CALM1, DYNC2I1, GCLM, MYO5A, C1orf35, OCIAD1, H2AJ, CWF19L2, MED14, HNRNPF, POU4F3, GCSH, PDCD4, EPS8L2, NOL7, ABHD4, LYPLA1, TCTN1, VPS4B, MED10, DHRS7B, FUS, TRAPPC4, UGCG, CAST, FEZ1, C19orf38, NKIRAS1, CLSTN3, DPM3, CRABP1, UBA52, TRMT112, JUN, LETM1, JOSD1, SCFD1, CIB3, MRPS6, RAC1, BANF1, NDUFAF8, YWHAQ, SEPHS2, TXNDC9, TCEAL1, TNFRSF21, SRM, PPP1R11, MB, PIGB, DAD1, PIH1D2, ALPK3, DNAJB13, STUB1, RFC2, CCDC85C, STRIP2, PRRC2C, CDK14, EIF2AK1, ANAPC16, C1D, RPL23A, DEFB124, EMC3, EIF6, ERG28, C1QTNF4, ADIPOR1, LRRN3, CA2, DNAJB1, KHDRBS1, JHY, BMP2, RHOC, MYO6, SRSF6, BAD, NDUFA11, HDAC3, SNX4, ADGRF1, CCDC91, EMC6, EEF1A2, TCTA, SMAP2, SELENOK, C22orf42, MAP9, UQCR11, PARN, ESPN, FBXW7, RC3H2, PSEN2, MRPL54, COMMD7, ADI1, BEX1, DNAAF4, CIMIP5, ABRAXAS1, UBA1, PADI2, ASB8, EGFL7, EID1, MAGOH, BOLA3, FSD1L, RBFOX3, CCDC25, H4C3, HUWE1, DPH6, ZNG1A, PTPMT1, PSMD9, PLD3, MPC2, ATP5IF1, TMED2, APOD, SPP1, DYNLRB2, GPI, HNRNPR, SEC61B, PGLS, KCNA5, FABP3, RLN2, ARPC3, BLOC1S1, FHAD1, MPHOSPH6, ABHD14A, ERH, ARPC5L, CFAP298, RASGEF1B, NEDD8, MAP1LC3A, ATP5F1D, WASHC3, ACAT2, TFDP1, TAFA3, SAR1A, SUPT4H1, PPP1R15A, CACYBP, SMPD1, DMAC1, SPINT2, SSNA1, MRPS23, EEF1B2, MT-ND5, PPCS, AP2B1, IRF9, BLZF1, MSMO1, CIMAP1B, IFT22, RPL4, NUCB2, MRPS35, SCPEP1, DNAJA4, PGA4, SPAG8, C2CD4B, CHPT1, CMC4, NUDT14, PPM1K, N4BP2L2, DYNLRB1, ANKRD11, SLC38A2, OTOS, OAT, LONRF2, PLIN5, FKBP1A, RPL23, ETV5, CFAP410, SMOX, PRSS22, SLC25A11, RPL36, EAPP, ECHDC1, SAA2, NHERF2, AP2S1, STRA6, ATP5MC2, CFAP45, DNAH6, COMMD5, TUBB4B, LAPTM4B, LCA5L, NFU1, PRPSAP1, ATP6V1G1, PDCD5, EPRS1, CRACDL, TSG101, TDP2, RAB5IF, C20orf96, OPA3, PTN, RNASEH2C, HMOX2, FBXL17, NFIX, SDHAF3, TXNIP, TMBIM4, FIBP, PAPSS1, MREG, KRAS, YWHAB, AP1M2, MDH1, SAMD15, ZC2HC1A, GRXCR1, MOAP1, GGA3, SQSTM1, RPAIN, GYPC, AKAP8L, CIRSR, SPAG7, BAG1, KCNA10, CFAP90, ARPC5, MLF2, GSTM3, ENY2, PODXL2, UPF3B, FAIM, RNPEP, SYBU, CPE, RNASEK, C21orf58, MT-ND4L, COX6A1, ANP32E, APBA1, C6orf89, TTC19, KGD4, SMIM5, SMDT1, GPX2, UBE2I, MICOS13, RPGR, MLEC, NCOR1, MSANTD1, ACYP2, AMIGO1, ERI3, GTF3A, MED24, CRIP3, USH1C, EBNA1BP2, SKIL, ENO2, DNAH11, PLEKHB1, SDF2L1, ARGLU1, CFAP73, CFAP20, EIF5A, PSMB6, PCDH20, APLP2, P4HA1, COMMD3, MOB3B, SNRPE, CD164L2, EDF1, C16orf46, PRPF40A, FGGY, GGPS1, DYNLL1, DDX3Y, GLS, DUSP1, RPL36A, RTN4RL2, SLC4A7, SLC27A3, NEK11, DDX17, IRX2, FKBP4, RAB6A, ZNF32, SLC38A8, POLR2J, WDR25, MORN5, DAAM1, GFI1, KIAA1586, NGRN, MNS1, CLTA, ROPN1L, ITGAE, MRPL4, HBEGF, NUDT16L1, PFDN2, FH, EFNB1, NDUFB7, LYPLAL1, MTDH, PRKDC, CALCOCO2, MAT2A, DAGLA, THAP5, CLDN5, SPRTN, HLA-B, GOLGA4, LMO1, PSMC4, SLC25A29, MAD1L1, MCAT, PLEKHA3, ACTR2, NAXE, RYK, NOP10, PPM1G, ATP5ME, NDUFC2, NME5, TCEA1, GRAMD4, MTMR14, JKAMP, VAMP8, GOLPH3L, NDUFA7, HOOK2, PCBD1, CAMK2B, KLF10, SLC22A17, PLOD1, PDIA4, PPP1R3C, LAP3, GTF3C6, HNRNPC, PIGP, CCDC39, METTL25B, ATP6V0C, ZFAND2A, TPM1, RNF224, PGK1, S100A6, LCN2, GAPDH, GFAP, PHPT1, CFAP276, C1orf53, ATP5PO, S100A10, DMTN, SERTAD3, TTLL1, PDGFC, SPA17, RPS21, RASAL2, TM2D1, SARNP, SNRPN, ARHGAP12, HEXIM1, LRRC53, GSN, TMED4, KIN, AZI2, MORN2, NRN1, CDK2AP2, MRPL21, TMEM80, NUCKS1, BNIP3, CKB, XPA, LHX3, OSBP, IER3IP1, MT-ND4, TYW3, SAA1, CAPSL, KIAA1671, PPP2R2D, SEMA3E, ERC2, OXCT1, PJVK, DNAAF11, TST, COQ6, DYNLT5, NIN, SYT14, TTC12, RWDD1, ZSCAN29, AGT, CHP1, LZIC, FBXO9, ZC3H14, TSR3, RNMT, SRP9, EMC4, DNAI4, BRK1, MRPS17, SRSF7, HTATSF1, TTC32, SPARC, CIRBP, SCOC, TEX26, ATP6V0E2, SH3BP4, TMCC2, ARL16, SUCLA2, MIA3, SUMO2, CHRNA1, NDUFAF3, TOMM22, STMP1, VDAC3, CD63, RER1, MRPL23, UPK3A, COX7B, SCML1, NARF, AFG3L2, UBE2N, TAC1, GOT1, TTC14, ANAPC13, MRPS28, ZNF688, KRT10, PSMC1, PDCL3, SOCS3, TMIE, TNC, DNAJA1, RIMS2, CYP51A1, MZT1, PDLIM1, SF3B6, HSD11B1L, RPL37, GMPR, CFAP221, OLA1, HSPB1, VAMP2, NDUFA13, GPD1, ATP5PD, ENC1, DCTD, NDUFB2, IFI27L1, HSPA1A, BBS4, MICOS10, CNKSR2, POLR2F, TSPYL1, LTAP1, TMEM167A, LDHA, ZDHHC16, CETN2, SMIM22, CDK7, PRDX3, EIF1B, ICA1L, ERO1B, CAP1, LRCH3, SPEF2, MFHAS1, COXFA4, NUPR1, IFT57, SNTG1, UBA5, GNL1, CMBL, NIPSNAP2, C7orf57, HYOU1, DNAJB12, RAN, TRIP11, PTGES3, HENMT1, OTOF, KIF9, NDUFB3, VEPH1, HSPH1, HMGN2, TM9SF2, GTF2I, HSP90AB1, AMD1, ATG9B, SVIP, MT-ATP8, CIB1, RPS4Y1, DDX46, EIF1AY, CREG1, SH2D4A, CHGB, SPAG1, B2M, EEF1G, BDNF, SRPK2, AKIRIN1, SEC22C, TAF10, ATPSCKMT, YBX1, CCDC146, PSMG1, BAG3, RAB11A, EXOSC1, A1BG, FOXJ1, CFAP70, ZNF326, FTL, MDH1B, SHTN1, SLTM, CA12, CEP15, TOGARAM1, TMEM179B, SEM1, OAS1, PLSCR5, WFDC2, VEGFA, CENPV, RPS24, CLXN, RSPH4A, PCP4, CTTN, FBXO7, SLC12A7, GRXCR2, BTG2, RPS28, GPX3, SESN3, UBE2D2, CCDC170, TMEM160, DHCR7, UBE2E3, GABARAPL1, CDH18, SPOCK2, PRMT6, STARD4, SERPINH1, SEC11C, MCRS1, RPS27, CCDC68, GRB14, SCD5, NAE1, SPOCK1, CNTLN, RPS6, NME4, ZDHHC4, CLDN3, SLC7A11, PRKCD, TESC, LHFPL5, TKT, UFC1, KNCN, AQP11, MPHOSPH9, SCP2, METTL26, DRC9, ECRG4, CFAP95, CHRNA10, AAK1, HLA-C, PCBP4, CFAP184, CLK1, CDK11A, CEP85L, FAM204A, PNRC2, ENSA, MT-ND2, OGFOD3, RPH3AL, TUBA4A, SPRY1, TEX264, SAP18, GADD45B, RPSA, MAPK15, EIF4G2, MXD4, YWHAH, CXCL14, BBLN, GALNT18, TALDO1, LRRC10B, SENP6, NTPCR, TIMM13, NUCLEOLIN, COL27A1, ZNF318, PIBF1, TEX9, MRPL11, SEZ6L2, H2AZ1, FBXO2, NDUFB9, PRKAR1A, SVBP, ELOVL5, RBM3, CISD3, MSRB3, CGN, CYB5R1, DNPH1, ALG6, CLIP1, EIF4A1, TSPAN3, TFDP2, NBAS, MVP, HDLBP, STOM, TMEM123, FMC1, PDCD6, CYLD, GDI2, BRICD5, ANXA4, PPP1R42, LIMA1, FAM81B, UROS, DHRS3, PRR16, AKNAD1, CNTRL, NT5C3A, KCNAB1, SFPQ, SRSF5, LYRM2, COPS9, SSB, NMT1, BIRC6, CALR, XTBD1, HFM1, TMEM208, NUTF2, TXLNB, TIMP2, THRAP3, CFAP46, NELL2, LMNB1, PSMA2, IVNS1ABP, CNTFR, RPAP2, NUB1, CFAP210, PRELID1, ODC1, LRRC46, BMS1, TUBA1A, EFHB, RPP38, DYNLT1, AHI1, IPO9, GSTO1, BUD23, OSBPL1A, CLNS1A, GUK1, DDX18, PNMA1, LGALS3BP, ANKRD12, OSBPL6, HNRNPM, FAM229B, LGMN, DZIP1L, GLCCI1, RPL31, DDIT4, NDUFA2, COX6C, GDE1, CFAP68, MINDY4B, SYNC, GNG10, CST3, AGPAT2, DNAJC19, CCNQ, DNAJC7, LSM4, GPN3, MYH14, SF3A3, ATRX, AHSA1, NRIP1, TXNL4A, RNF170, CHCHD3, OCIAD2, DNM1L, HINT1, EMC7, PRNP, RPL3, CCZ1, MIF, SPRED1, RNF149, TSFM, OSBP2, CERS5, ETFB, MKRN2OS, RPL39, SMIM18, S100B, DDT, PAQR8, FIS1, ATP6V1C2, APP, KBTBD11, HAGH, KRR1, COCH, KLHDC9, ITSN1, ZNF37A, NDUFAB1, XRN2, MRPL47, ARPC2, LSM3, MARCKS, MSL3, PET100, RBKS, SEMA3A, ARL4A, CNPY2, CCDC85B, SCGB3A2, ACBD6, ZNF474, NAPRT, MAP3K5, SSBP1, SNF8, TIMMDC1, ARMC3, DOCK9, GTF2A2, CRYZL1, SLC25A33, RAB2A, ZCRB1, DYNC1I2, XIRP2, BTBD6, DUSP14, DNER, HSPA1B, SCGB2A1, MTERF4, PDHB, CLDN9, R3HCC1, SMIM19, BCL7C, SRSF9, DDX5, ADAM11, CCDC30, FAM174A, NR4A1, RHPN1, COX8A, SMPX, ODAD1, SAMM50, PTGDS, C11orf52, CENPS, DYNC2H1, SET, CALML4, BSCL2, GNAS, WDR46, ANAPC5, LSM1, ANXA5, LYRM9, RRN3, DYNLT2B, MTPN, VDAC2, TRNP1, KLHL4, UQCC1, CFAP144, CHKB, CHORDC1, PEAR1, ACSL3, APEX1, GGNBP2, LSM7, GAMT, IFT74, SAT1, GON7, SELENOF, APH1A, MTX2, CAMTA1, FSTL5, TPI1, CREBL2, GALNTL6, DCBLD1, SMIM30, ACADM, USP16, CYB561A3, SBDS, BCAM, RAB33A, DDIT3, RBM25, ALDH1A3, ORMDL1, TCF4, GLRX5, NDUFB8, H3-3A, SDC3, RBPMS2, DRC1, TMEM255B, ZNF106, CA7, NDUFS5, FGF13, URI1, PSMD6, ARHGAP18, FAM107B, MAP1B, S100A11, ATOX1, ID1, NDUFB10, PDIA6, MYT1L, CIMIP1, COX5B, BCAP29, EXPH5, ORAI2, ENTPD4, NT5C3B, TADA3, PNO1, SREBF1, PEPD, CFAP57, TRAPPC12, DOCK2, ERICH3, POLD3, EIF5, DNAAF3, MAGED2, PPIA, RBBP4, COX5A
